Paper: PMC5675996
Gene lists read by software from the paper's tables and supplementary files (Rummagene). Names were converted to human gene symbols, whatever the organism studied; row order is not kept.

Column: mmc4.xlsx-Sheet1-source
Caption: Supplementary materialSupplementary material
Genes (165): WDR5, CBS, MYC, PSMC5, YWHAQ, CACNB3, GGA2, AZIN1, NCF4, KARS1, EP300, MINDY4, ELP4, NCF2, PLXNB1, WASL, PTCH2, USP11, PRKAG2, PRMT3, CFTR, ITGAV, NDUFS2, HNRNPU, HSPD1, PLG, TRIM36, GSTM3, REL, AZIN2, HSCB, ISYNA1, HAAO, AKT1, CAD, PSMC2, DMRT3, HEXA, GRN, LLGL2, CCDC148, GLRX3, PYGM, TACO1, PPP2R1A, ALDH18A1, CNOT1, MRPL58, PAICS, SRM, TPSG1, CPS1, TERF2, BRME1, CASP7, KAT5, IGBP1, SIRT1, NR1I3, MT-ND6, VCP, FANCL, ELP1, PYGL, ODC1, PTS, MTA1, FAM156B, MARCKSL1, DDHD1, ANXA4, BID, EMG1, KRTAP4-11, ABHD15, CIAPIN1, DICER1, DDAH2, VAC14, TRIM21, KRTAP4-12, ACTN3, PSMD14, SAP18, HSD17B4, RPS3, TP53, PPP2CA, GET3, CCHCR1, VHL, AIMP2, HRAS, WAS, NHERF1, PPP4R2, POLG2, NOS3, NCF1, LCK, ENG, CHEK1, HSP90AA1, MAD2L1, OSGEP, NCOA1, EXOC8, PRKAB2, PPP1R7, PIK3C3, APIP, EGFR, GSTA2, BOLA1, TNF, SH2D3A, PPP4R3B, PADI4, BCL2, DKC1, TNFRSF1A, CFL2, UGP2, ABL1, RBM17, HDAC11, WDR36, BRAF, HOXB9, ASS1, ITGB3, PCM1, SNCA, NAB2, CA8, SAT1, KIF5B, CEP290, VCAM1, RIPK3, CALCA, KLHDC2, ARG1, SNCAIP, SNAI2, GORASP2, NR4A2, YWHAZ, PPCDC, NCOA4, DARS1, MRPL9, ZRANB1, SPDL1, BAG5, GSTA4, SF3B1, SYVN1, SDCBP, NET1, LSG1, MID1, ESR1, BLZF1, POLG

Column: mmc4.xlsx-Sheet1-Target
Caption: Supplementary materialSupplementary material
Genes (164): POC1B, YWHAZ, POLG, TRIP13, EIF4G1, GLRX3, GSTZ1, CDC37, XRCC6, GSTA2, BCL2, HSPA1A, ELP1, INS, MYO5A, CCR4, NCOA1, TERF2IP, CALM1, PPP2R2D, GRB2, RELA, TRIM21, NIF3L1, ABCC8, RPN1, MRPL58, KRTAP4-12, SOX12, LOXL2, ILK, BCKDHB, NDUFV2, STK24, IKBKE, NR1I3, NR1I4, KAT5, OAT, PTEN, DIPK1B, GNAI2, PPP1CB, AIMP2, ACTB, NFE2L2, P4HA2, PPM1A, ITGAV, SIRT4, HSD17B14, PRKN, MDM2, KIFAP3, TP53RK, PRKAB2, KEAP1, ASS1, NAXD, NUDT3, TARDBP, PTCH2, ITGA2B, TLN1, ANXA4, DDAH2, NHP2, AZIN1, PSMD2, GPX7, EHHADH, GSTP1, RPGRIP1L, PPIH, IGFN1, CIAPIN1, NCF2, PPP2R1A, PGR, WIPF1, SAT1, MYPOP, PPP1R7, ELP3, CBS, PPP1R13L, LRRK2, SH2D2A, GORASP2, PPP2CA, PADI4, ARHGEF7, LNX1, RAF1, HNRNPD, L3MBTL3, GSTA4, TNF, RBM17, NME2, KCNA4, BID, CCHCR1, GDI1, TRIM29, HIF1A, OTUB1, ATP2B4, MAP2K2, STAT3, PYGM, TDO2, PYCR1, EXOC4, PPP2R5C, IQCB1, HMGB1, SNCA, YBX1, POU6F2, CA8, RET, ABI1, ESR1, BNIP1, MTA1, IFIT3, ISYNA1, BOLA1, BAX, ATF2, GAD1, EPRS1, RCC1, OAZ3, NPLOC4, RUVBL1, VCAM1, ACSL4, IKZF3, PPP4C, FNDC3A, TP53BP2, RAB5B, USE1, TCF25, CACNB3, UGP2, NOSTRIN, MAP3K4, RIPK1, TRAF3IP2, C19orf25, CYP19A1, MAP1LC3A, PYGB, ODC1, GABARAPL2, ARNT, PPP1CA, PPT1, TPK1, PINK1, CPS1
